Source: Rummagene, which extracts columns of genes from supplementary tables. Genes are given as human symbols even where the study used another organism, and not in the table's order.

Genes (39): CD34, ITGB3, CD19, TFRC, CDH5, THY1, KLRD1, TNFRSF1A, CD9, CD63, CD274, CD8A, KIT, SLAMF1, CCR7, FLT3, ITGAV, CD5, KLRG1, LAMP1, PECAM1, NCR1, SPN, CD24, IL3RA, CD93, IL2RB, IL7R, PTPRC, CD226, CD48, TNFSF10, CD44, KLRK1, CD4, IL15RA, IFNAR1, IL6R, ATXN1
Column: 41467_2026_77466_MOESM4_ESM.xlsx-S2C-CD26

Genes (17): KLRG1, TNFRSF1B, FLT3, THY1, CD9, ICAM1, PTPRC, CD38, TNFRSF1A, DPP4, CD44, CD24, CD274, CD63, CD81, CD34, LAMP1
Column: 41467_2026_77466_MOESM4_ESM.xlsx-S2D-Unnamed_0

Paper: PMC13672290
